Source: Rummagene, which extracts columns of genes from supplementary tables. Genes are given as human symbols even where the study used another organism, and not in the table's order.

Genes (8): ALKBH5 FTO GAPDH METTL14 METTL3 WTAP YTHDF1 YTHDF2
Column: 12886_2023_Article_2988.nxml--Gene
Caption: Technologies was employed to assess the purity and concentration of total RNA. Samples containing **1**  Primers used in this studyGAPDHMETTL3METTL14WTAPALKBH5FTOYTHDF1YTHDF2

Paper: PMC10243060
